Paper: PMC6619437
Gene lists read by software from the paper's tables and supplementary files (Rummagene). Names were converted to human gene symbols, whatever the organism studied; row order is not kept.

Column: v1.xml-Table_1-Transporter_name
Genes (8): ABCC4, ABCG2, SLC22A8, SLC47A1, SLC47A2, SLCO1B1, SLCO1B3, SLCO4C1

Column: v1.xml-Table_1-ligand_polarity
Genes (12): ABCC2, ABCC4, ABCG2, SLC22A1, SLC22A2, SLC22A6, SLC22A8, SLC47A1, SLC47A2, SLCO1B1, SLCO1B3, SLCO4C1
